Paper: PMC10235501
Gene lists read by software from the paper's tables and supplementary files (Rummagene). Names were converted to human gene symbols, whatever the organism studied; row order is not kept.

Column: Table_1.xlsx-Sheet1-https_www_gsea-msigdb_org_gsea_msigdb_cards_REACTOME_CHROMATIN_MODIFYING_ENZYMES; Table_1.xlsx-CME-https_www_gsea-msigdb_org_gsea_msigdb_cards_REACTOME_CHROMATIN_MODIFYING_ENZYMES
Caption: was utilized to retrieve the 272 genes associated with chromatin-modifying enzymes (CMERGs) (listed in **Supplementary Table S1**)  Click here for additional data file
Genes (271): ACTB ACTL6A ACTL6B AEBP2 ARID1A ARID1B ARID2 ARID4A ARID4B ARID5B ASH1L ASH2L ATF2 ATF7IP ATXN7 ATXN7L3 BRD1 BRD8 BRMS1 BRPF1 BRPF3 BRWD1 CARM1 CCND1 CDK4 CHD3 CHD4 CLOCK COPRS CREBBP DMAP1 DNMT3A DOT1L DPY30 DR1 EED EHMT1 EHMT2 ELP1 ELP2 ELP3 ELP4 ELP5 ELP6 ENY2 EP300 EP400 EPC1 EZH2 GATAD2A GATAD2B GPS2 H2AB1 H2AC1 H2AC11 H2AC12 H2AC13 H2AC14 H2AC15 H2AC16 H2AC17 H2AC20 H2AC21 H2AC25 H2AC4 H2AC6 H2AC7 H2AC8 H2AJ H2AX H2AZ1 H2AZ2 H2BC1 H2BC10 H2BC11 H2BC12 H2BC13 H2BC14 H2BC15 H2BC17 H2BC18 H2BC21 H2BC26 H2BC3 H2BC4 H2BC5 H2BC6 H2BC7 H2BC8 H2BC9 H3C1 H3C10 H3C11 H3C12 H3C13 H3C14 H3C15 H3C2 H3C3 H3C4 H3C6 H3C7 H3C8 H4C1 H4C11 H4C12 H4C13 H4C14 H4C15 H4C2 H4C3 H4C4 H4C5 H4C6 H4C8 H4C9 HAT1 HCFC1 HDAC1 HDAC10 HDAC2 HDAC3 HDAC8 HMG20B ING3 ING4 ING5 JADE1 JADE2 JADE3 JAK2 JMJD6 KANSL1 KANSL2 KANSL3 KAT14 KAT2A KAT2B KAT5 KAT6A KAT6B KAT7 KAT8 KDM1A KDM1B KDM2A KDM2B KDM3A KDM3B KDM4A KDM4B KDM4C KDM4D KDM5A KDM5B KDM5C KDM5D KDM6A KDM6B KDM7A KMT2A KMT2B KMT2C KMT2D KMT2E KMT5A KMT5B KMT5C MBD3 MBIP MCRS1 MEAF6 MECOM MORF4L1 MORF4L2 MRGBP MSL1 MSL2 MSL3 MTA1 MTA2 MTA3 NCOA1 NCOA2 NCOR1 NCOR2 NFKB1 NFKB2 NSD1 NSD2 NSD3 OGT PADI1 PADI2 PADI3 PADI4 PADI6 PAX3 PBRM1 PHF2 PHF20 PHF21A PHF8 PRDM16 PRDM9 PRMT1 PRMT3 PRMT5 PRMT6 PRMT7 RBBP4 RBBP5 RBBP7 RCOR1 RELA REST RIOX2 RPS2 RUVBL1 RUVBL2 SAP130 SAP18 SAP30 SAP30L SETD1A SETD1B SETD2 SETD3 SETD6 SETD7 SETDB1 SETDB2 SGF29 SMARCA2 SMARCA4 SMARCB1 SMARCC1 SMARCC2 SMARCD1 SMARCD2 SMARCD3 SMARCE1 SMYD2 SMYD3 SUDS3 SUPT20H SUPT3H SUPT7L SUV39H1 SUV39H2 SUZ12 TADA1 TADA2A TADA2B TADA3 TAF10 TAF12 TAF5L TAF6L TAF9 TBL1X TBL1XR1 TRRAP USP22 UTY VPS72 WDR5 WDR77 YEATS2 YEATS4 ZZZ3

Column: Table_1.xlsx-Sheet3-UTY
Caption: was utilized to retrieve the 272 genes associated with chromatin-modifying enzymes (CMERGs) (listed in **Supplementary Table S1**)  Click here for additional data file
Genes (32): ARID4A ARID4B ARID5B BRWD1 CDK4 CHD4 ELP2 ELP3 HCFC1 HDAC2 JAK2 KDM3A KDM4C KDM5A KDM5B KDM5D KDM6B KMT5B MECOM MORF4L2 MRGBP PBRM1 PHF2 PRMT3 RELA SETD7 SETDB2 SMARCE1 SUZ12 TAF10 TBL1XR1 ZZZ3

Column: fimmu-14-1183871.pdf-4-Genes
Genes (6): CHD4 HDAC2 KDM5A KDM6B SETD7 SUZ12
